Paper: PMC6155489
Source: Rummagene, which extracts columns of genes from supplementary tables. Genes are given as human symbols even where the study used another organism, and not in the table's order.

Column: v1.xml-Table_1-Participant
Genes (7): C3, CD1A, C5, C4A, C2, C6, CD1D
